Paper: PMC8610329 (part 2 of 2)
Gene lists read by software from the paper's tables and supplementary files (Rummagene). Names were converted to human gene symbols, whatever the organism studied; row order is not kept.

Column: mmc3.xlsx-M1a-M2-NHDP
Genes (554): BATF2, NLRP12, RAB42, PAPSS2, GNG12, TNFSF10, SH3PXD2B, ATP6V0D2, GBP2, SERPINB2, HIVEP1, NT5DC2, ACP5, FLVCR2, GPRIN3, LILRB3, SLC6A9, CD59, IRAG2, VAT1L, PPP1R16B, RNASE1, CNGA1, STOX2, GABRB2, MEGF6, TTC39A, HLA-DRB5, RIMKLB, RTN4RL1, SSTR2, EDNRB, PCDH12, EGF, TRPC5OS, GREB1, BTN3A1, SERPINI2, LTBP1, CCL24, NGEF, ZMAT1, TMEM263, TIMP3, HLA-DQA1, PSAT1, THSD7A, PANX2, CD5L, GLDN, LILRA5, ZNF33B, IL15, NLRP1, GUCY1A2, FPR2, ANKRD55, SYT3, NEDD9, SLC7A8, SDS, IFITM10, HDAC9, CTSG, EPHB2, FUCA1, PCOLCE2, PDCD1LG2, CRISPLD2, PTPN3, IFI27, CD274, KCTD15, KIAA1958, TMOD1, TMEM86A, MCOLN2, LILRA6, DMRT2, SLITRK2, HSD11B1, HS3ST3B1, HMOX1, OLFML2B, SIGLEC1, KIF13A, MERTK, PTAFR, MUC19, MMP25, GHRL, TMEM267, GPT2, TP63, SMTNL1, ANKRD18A, PLXNC1, ZSCAN31, ARHGAP33, NKX3-1, CNTN4, GABARAPL1, C5orf63, KCNJ2, SLFN13, SMPDL3A, TMEM231, GIMAP8, S100A12, H2BC21, CD83, CABLES1, LRATD2, LAMB3, WHRN, TBC1D2, CLDN23, THSD4, TUBE1, TNFSF18, CXCL9, CIMAP1B, SEMA3G, SLC38A1, OBSCN, KCNS1, INHBE, NKAIN1, NCF1, ST6GALNAC3, PDE7B, CARF, KLF2, PDGFD, KIR2DL4, PDGFRA, NAV3, MXRA8, ROS1, PACSIN3, CAP2, NEIL2, FAS, TGM5, SPTB, IFI44, TGM2, PTPRU, ASGR2, STAT4, DGKG, TIAM2, AIM2, IRAK1BP1, DLG3, ALDH1L2, IL23A, CHST12, BMP6, PHGDH, MPZL1, GPAT3, HLA-DRA, BSPRY, CIITA, CTH, COL22A1, NTN1, MAST4, COL12A1, IBA57, TMEM150B, USP9Y, CHAC1, NR1D1, SGSH, DPP4, LRRK2, BIRC3, GOT1, MSX1, FAM135B, PIGM, C3, NR4A3, STXBP6, SESN2, USP18, FLRT1, WDFY2, MYEF2, GPR65, MEP1A, FAM171A1, ST3GAL3, APOE, BTN3A3, HLA-DQB1, ORM2, GUCY2F, ETV7, SNAI2, LTK, NMNAT3, MS4A3, IL10RA, VSIG10L, ZNF419, KCNJ15, LILRB5, TRIO, COL6A2, IL1A, S100A8, EXTL2, GAPT, OTOF, FCRL1, CASKIN1, RHOH, LYPD5, SORL1, DOCK4, HLA-DMA, GBP3, APOL3, TM6SF1, DRAM1, MGAM2, PAPPA2, TMCC3, ADCY1, STC2, F13A1, GPX8, CEACAM4, LAMB1, LAMC2, ITPR2, UQCC5, NWD1, JDP2, APLN, ASNS, SAMD4A, AOC1, SIGLEC7, TSC22D3, ATF3, RGMA, APOL2, LGALS3BP, CACNB4, TAP1, NLRC3, TRAF5, C1QB, SPTA1, AFF3, SLC12A7, PDZD4, TRIM69, SPEF2, KLHDC8B, PAX5, BTN3A2, RIN2, ACKR2, PRDM8, SLC15A2, SLC68A1, SBF2, L1CAM, DNAH8, P2RY6, KBTBD11, KREMEN1, SLC37A3, TMEM255A, ADAMDEC1, S100B, SPHK1, PXDC1, GCH1, ARID5B, SEMA6B, GASK1B, FRMD4A, HNRNPA1L2, PILRA, CLEC4E, S100P, GALM, GMPR, OLFML3, IL15RA, CXCL10, ITGB7, KAZALD1, LTC4S, TMEM215, ADGRD1, CDC42EP2, ITSN1, SLAMF7, MGLL, FYB1, C1QA, NAT2, WLS, BEGAIN, KDELR3, SERPINB10, UST, PIPOX, FBLIM1, SERPING1, MYO5C, TMPRSS13, SRPX2, FCGR2C, RASGRP3, APOL4, BCL2, MAP1B, TNFAIP6, HSPA6, DMWD, PLEKHA4, PRLR, IGFBP5, UNC5A, WNT7B, WDR49, PLBD1, TMEM156, CD72, TBC1D9, HES1, MCTP2, CCL22, ANKRD22, QPCT, PCK2, RARG, ITPKA, KCNC4, DNAI3, MOXD1, KL, CLEC10A, ZFYVE28, SNAI1, PPM1E, ADM2, LRRC25, BANK1, BATF3, SYNPO2, TMEM145, SERPINB9, INA, PYHIN1, SLC7A2, SLC46A1, CFAP44, DSC3, FMN1, VCAM1, BCL2A1, RGL1, SIRPB2, RAB3C, NCALD, MSC, CR1, ADPRHL1, GNLY, CD7, CEBPE, GBP5, SEMA3A, STXBP5L, CCL28, AFF2, HS3ST3A1, IFITM1, TRIM5, INPP5J, LGALS12, AQP9, COL4A2, PIP5K1B, APOC1, CHST2, PARP9, IL3RA, SLAMF8, DRC10, ISL2, CCL4L2, FOSB, IL32, SYNE1, ANK2, SIM1, NKG7, ADGRG5, SLC26A11, CREM, EPSTI1, AXL, ADAM28, PLAAT4, NECAB2, PPP1R3C, ULBP1, OR7C1, ARL4A, CLIC6, COL6A1, HLA-DPA1, SH2D2A, FCGR3A, RBM24, SIGLEC9, ARL4C, MYOZ1, DDIT4L, AJUBA, HLA-F, MANEAL, FZD5, CFH, KSR1, TEK, TFAP2C, GRPR, CFB, DHRS9, ERAP2, DOCK9, ZNF773, HGF, STARD13, TMEM154, RCBTB2, APOL1, IRX3, MYEOV, NCKAP1, HAPLN3, MLXIPL, FXYD6, EPS8L3, ATP2B3, HLA-DMB, H2BC5, THBS4, KMO, EPHB1, NFAM1, GIMAP4, FAM167A, EPB41L3, SIPA1L1, C2, EBI3, KCNK13, KIAA0513, DTX4, CEACAM1, SPNS3, GPRC5C, ZBED3, MEIS3, TNFRSF9, SYNE3, CCND1, GPR157, ITPR3, CHST15, COXFA4L2, NR1H3, ARMC9, IFI44L, TMEM171, MAFB, TLCD4, GRIN3A, IDO1, ZNF439, ADGRE1, SYTL1, FLT3, CLMN, BPI, YAP1, TLR8, SYTL3, F3, HLA-DPB1, CLGN, HSPA13, PLB1, LPO, ORM1, CXCL16, CLSTN2, C1QC, SYN3, PSPH, HHLA2, SECTM1, LRP1, TDO2, ADAM12, TRIM22, CEP70, CCDC88B, NLRC5, SETBP1, SHANK3, MTUS1, SOCS2, LPAR6, RAB38, GRB10, CHIT1, NR4A1, S1PR2, SSBP2, RHBDF2, IL1R1, ISG20, DSE, GPA33, CA11, SCD5, SRRM3, LGMN, CLCN4, CEACAM6, MLC1, DYSF, STAB1, KIF26B, PKD1, CD163, GBP1, GBP4, MGAT3, FYN, NRG4

Column: mmc3.xlsx-M1a-M2-Thai-53
Genes (949): CTH, BCL2A1, FAM167A, ADM, SLC68A1, SSTR2, STOX2, ZFP14, PPM1K, QPCT, UPP1, KCNA3, SOCS3, ERMN, HSH2D, DUSP5, LPO, SLIT1, ADAM8, ACVR1C, CIITA, C1orf122, TBXAS1, SSC4D, SIGLEC12, ULBP2, MAP1LC3C, EPHB1, SEMA3A, HDAC9, DYNC2H1, SLC26A11, MET, KCNH2, GPAT3, CAP2, ASGR2, MTSS1, NHSL2, SPEF2, CLEC5A, TNXB, SRPX2, LAX1, HAPLN3, SEMA6A, DNAH17, FAM117B, AMPD3, AIFM2, SEMA3C, CHST7, S100B, ZNF33B, FMN1, EGR3, EBI3, MLNR, SSH1, PVALB, BPI, OSGIN1, ACSM3, LRRK2, ATP1B1, GALNT13, TLR8, APOE, CHAC1, SPNS3, LRRC25, SNTB1, MMP1, TLR1, IRAK1BP1, CREM, LY96, CD22, LHFPL2, CACNA1H, SIGLEC7, CXCL2, NLRP12, ELL2, MS4A4E, FAM114A1, LPXN, RBM24, CR1, SLC35E4, RAB33A, NKG7, NECTIN3, APOC2, FLT1, CELA1, USP53, ZNF674, GNA11, SLC38A7, TRIM31, WLS, B3GALNT1, KCNK13, PHGDH, MYOZ1, SPIRE1, PCDHGA12, ORM1, SCUBE2, GRPEL2, PLXND1, HGF, SUCNR1, GPCPD1, CDC42EP2, RAP2B, SGK1, BANK1, GPR183, DHRS9, GRPR, SSBP2, PPP1R3C, GPR3, UNC79, GPT2, DISP2, C1R, PHETA1, ITLN1, AJAP1, CYSLTR1, TDRD9, PCDH12, SULF2, RCN3, TIMP3, FLVCR2, STAP1, DDIT4L, CDYL2, GPR18, DGKG, H2AC6, DOCK9, S100A8, IL20RB, CAMKK1, MARCKSL1, PRLR, MS4A6A, DRAM1, NLRP1, TRANK1, TCF23, CHRNB1, MPZL1, TEX15, SDC3, ABCB11, HSD3B7, ATG16L2, GAPT, LTK, A2M, CLIC6, STXBP4, N4BP3, IL17RD, SLC16A10, PTCRA, PDPN, EPS8L3, ZFP36L1, LYPD5, TCHH, ALG14, EIF4E3, SYN3, NAV3, HLA-DMA, GIMAP4, ALPK2, ST3GAL3, GCNT4, S100A12, CKAP4, MLC1, IL21R, THSD7A, FAM219A, IRX3, C5AR2, ZNF697, HSD11B1, ARID5B, KSR1, TRAF5, SESN2, TNFAIP6, ABTB2, ADORA2B, SKIDA1, RBM38, LGMN, TRIM3, HLA-DRB5, ARRDC3, NPC1, MS4A3, TSPAN15, TXLNB, CRTAM, MEIS3, REXO5, TRIO, STON2, AVPI1, DISP1, PINLYP, OSM, PPFIA2, TSGA10IP, SRCIN1, SCN4A, RHBDF1, STXBP5L, PLPPR4, RAB40B, SMAD3, BCL2, KL, ULBP1, SPP1, MLST8, CACNB4, FGD4, PDK4, PRKCE, FADS3, TMEM158, TIAM2, CMKLR1, CEMIP2, DDR1, C5, ARSK, TRIB1, CLEC4E, TRPC5OS, MLXIPL, TNFRSF1B, KLLN, G0S2, ADCY1, SMIM35, PRX, PILRA, HLA-DOA, BEGAIN, KCP, ATF3, CLSTN2, ROS1, SERPINA1, CHST15, PDE2A, CD72, ADAMTS12, GPR68, ITGA1, GPR84, FLRT1, SCARF1, PCDHB10, SPIN4, SH3PXD2B, C5orf63, PAQR5, LANCL3, FHDC1, PCK2, NAALADL2, CCL28, PDGFD, PTGS2, TBC1D2, NR1H3, RHOBTB1, RAB44, PHC2, MGLL, TMEM267, RHOH, SLC4A8, FYN, SPTB, CYP1A1, RAD9B, CHRNA6, ADAM28, IL2RB, SELENOM, TCN1, SLC46A1, PDE7B, RNASE1, CNIH3, DAB2, ST6GALNAC3, IL1B, TEC, ARMC9, MCOLN2, LTBP2, OLFML2B, MGAT3, MMP2, CXCR2, DMWD, APLN, GNA12, TMEM231, STC2, LAMP5, SPRY4, WDR31, SIM1, ANKRD36B, TUFT1, CCDC57, IGFBP3, ASNS, TRPM8, LIPG, ANKRD22, CALHM2, IGFLR1, RARG, APOL4, VCAN, BCKDHB, MYO1B, TM6SF1, IL7R, MSC, GFAP, INSM1, ITGB5, ADAMDEC1, ARHGAP22, CADM4, NEIL2, ZNF114, PRKCQ, PPM1E, HS3ST3A1, KCNMB1, CD101, PCOLCE2, INHBE, COL6A2, DYSF, KBTBD11, ADGRE2, ZFYVE28, EMP1, MAGEB17, HS3ST3B1, KCNJ2, SLC16A6, L3MBTL1, COL6A1, LPAR5, VSIG4, CXCL16, SNX25, SLC43A2, JDP2, MLPH, SYTL1, SGSH, TMEM151B, HMOX1, IER5L, NR4A3, SLC9C2, LPAR6, TGM2, SERPINB9, SIX2, SPTBN1, GCOM1, NTNG2, SLC16A7, PLXNC1, EXPH5, FCGR3A, SLC7A5, IGSF1, SEMA6B, KIF13A, RAB3C, STXBP6, A4GALT, RILPL1, LDLRAD3, PDZD7, IL3RA, CD226, TMEM132A, SLCO4A1, CD36, FBLIM1, SLC37A3, HLA-DRA, ARMCX4, RAB3IL1, CEACAM6, IER3, ROR2, HRH1, TBX2, EFCAB11, KCNQ5, IL32, LTC4S, NELL2, TTBK2, LARGE1, SLC4A7, ZDHHC11, HNF4G, C2, ZNF773, CCDC88B, MAPK13, TRIM2, TERT, SH3TC1, IRAG2, IRS1, JMY, UQCC5, RAB38, ZNF589, ARHGAP33, UNC5A, KLF2, ATP2B3, FIGN, CDH2, ASPH, ENAH, SLC40A1, COL6A3, GPR65, TMOD1, SDK2, VASH1, H2BC5, FGFRL1, CFH, MYZAP, SH3BP5, GNG12, CILP2, FPR2, SMPD3, PLAUR, CCND1, KCTD15, MMP8, FABP4, DPYS, FAM124A, STAR, CCR4, C3, CD163, BCL6, SLAMF8, ABLIM3, ISL2, CNTN4, WIPI1, AMOTL2, PKD1, TM4SF19, VEGFD, FGL1, ZSWIM4, SORL1, MAP1B, SIGLEC6, APBB3, CACNA2D3, SPHK1, WDFY2, DMPK, SELL, ANKRD55, FRMD3, PIM1, MPP7, CXCL8, ABCD2, GPR157, TOM1, RGL1, NEUROG3, MEP1A, FGD6, CYTIP, BSPRY, DEPTOR, NREP, CXCL3, KDELR3, ALDH1L2, SLC7A8, APOBEC3A, EDNRB, C1QA, SLC6A9, BATF3, HLA-F, KALRN, PDCD4, OTOF, THBS4, C1S, GPA33, MGAM, TMEM87B, HSD17B14, BMERB1, MOXD1, ABI3, PRDM8, INPP5J, VAT1L, TEK, SHANK3, SYNE1, HS6ST1, CARD19, GBP5, CCL13, KIAA2012, MYO5C, TLR7, NR1D1, LRP1, KIAA0513, L1CAM, NCALD, ZNF703, ZNF821, NRG4, HSPA13, CCR5, AMZ1, TMPRSS13, MITF, SLC7A1, SPOCD1, PIGM, BFSP1, ZNF311, LPAR1, MBTD1, PAPPA2, KLHL13, CCL20, CXCL9, MX1, TDO2, FPR1, DUSP8, APBB1, CALHM6, GOLGA8N, GRB10, RNF144A, STAG3, CYP2J2, ZNF784, OSBPL11, DZANK1, ARHGAP23, GAS2L3, KCNC4, DNAI3, KIAA1671, TMCC3, PLD4, CABLES1, ANK2, EFNB2, TNFSF18, TFAP2A, VLDLR, NUMBL, CGNL1, TPST1, HLA-DPA1, FZD5, GPX8, SYNPO2, MMP17, SMOX, KIF19, HLA-DMB, DNAJB5, PAX5, NETO2, INA, MAK, TLCD4, SH3PXD2A, AKT3, MMP9, AK1, FRMD4A, GRIP2, SERPINB10, HHLA2, MERTK, SPRED1, CD14, ITGB7, ADGRE3, MMP19, KCNS1, MSRB3, FBXO15, SYCP2L, GIMAP5, DMRT2, RGS20, OR7C1, PRR16, SH2D2A, MAFF, ME1, CFAP44, C1QB, DLL1, CD163L1, ENPP3, ANKRD61, SMPDL3A, CD5L, CHST12, LAMP3, ENOX1, FTCDNL1, ZNF280A, KCNJ15, CCDC71L, AANAT, RIMKLA, SNAI2, TNFRSF12A, DUSP4, DSE, AFF2, GNA14, NT5DC2, HES1, FAM110B, CCL4L2, ANO5, SLC15A2, SIAH2, ITGA7, SRRM3, PLB1, ZIC5, VILL, DIRAS1, RAI14, TMEM86A, NOTCH3, SIDT1, NWD1, ADAM12, MFGE8, MANEAL, FCRLB, CCRL2, EPB41L3, HDGFL3, NMNAT3, TMEM37, HLA-DPB1, ESRP1, GUCY1A2, SPTA1, BTN3A2, BCL3, SDF2L1, CLIP4, TBXA2R, PNKD, WHRN, SERPINB2, STARD10, TMEM154, SYT6, PIGR, PLEK2, C13orf46, PTX3, TMEM145, RINL, KIF26B, CTNNA2, PDE8B, CDR2L, CYP27B1, LAMB3, RHOBTB3, CHIT1, TRAF4, ADPRHL1, CNTNAP1, MYEOV, ARTN, SLC11A1, MRO, GAS2L1, DLG3, MYO7B, B3GNT7, SLC45A3, CD69, ICAM1, NCKAP1, IRGQ, TENM3, TPRG1, CXCL1, ABCC3, NLRC3, AMN1, TSPAN5, CATSPERG, CEP70, BRICD5, NEXN, ADM2, TLR6, PRSS23, IL1R1, INPP4B, FCRL1, FUCA1, PAPSS2, NRP2, ZC3H12A, KREMEN1, GBP1, TMEM243, PLAT, EFCAB12, SLC38A6, ACP5, GPRIN3, ANO9, SNX21, IL31RA, GASK1B, CTSG, APOC1, HEPH, TFAP2C, HIRIP3, CEBPE, ST6GALNAC4, FLT3, MEI1, MATK, SERPING1, ATP2B1, NIBAN2, LILRB5, FCRL6, GABARAPL1, PGBD5, HLA-DQA1, ANXA8, TP63, TUBB2A, UNC5B, SLC48A1, NR2F2, CTNNA3, MCTP2, PACSIN3, DTX4, TNFRSF9, SLC17A7, RXFP2, NAT2, IL18BP, ANXA3, LRATD2, TMEM156, GREB1, BTN3A3, MXD1, PANX2, AFF3, CLCN4, SLC41A2, RSPO3, ATP2B2, IL4R, ATP8B1, VWDE, EBF3, MAMLD1, GOT1, TGM5, CLEC10A, AQP9, NPL, MCOLN1, ADGRG5, LAMC2, RNASE6, RSPO1, CASKIN1, DTWD2, CRLF2, RXFP1, CACNG8, SIGLEC9, IFITM10, GPR142, GNPTAB, DOCK4, C1QC, MUC19, SLFN13, PXDC1, RASSF3, TTC39A, SMC1B, KLHDC8B, LRP4, GUCY2F, FGF2, HNRNPA1L2, MAP3K7CL, STX1A, TCEAL9, GRIP1, CEACAM1, RTN4RL2, MEGF6, TREML1, KIT, CNTNAP3, DRC10, GNLY, SERPINI2, TRIM9, AJUBA, JUP, TSC22D3, POU4F2, F3, ZNF711, PSPH, MTMR1, DET1, CCL7, F13A1, DDIT4, STAB1, NKX3-2, FCAR, EPHA7, TREM1, MYEF2, HSPA6, PTAFR, FAM171A1, SNTB2, SLC39A13, STARD13, PDGFRA, CAV1, MAPT, MTUS1, PRELID2, ITGA6, CDCP1, TUBE1, NQO2, SLAMF7, ZNF419, WNT7B, TMEM215, SLC12A7, RGMA, MXRA8, B4GALNT1, COL1A1, SIPA1L1, WDR49, CTTN, CLMN, YAP1, DUSP1, VCAM1, ARHGAP6, COXFA4L2, COL4A2, SNAI1, ARHGAP31, CCL22, SYT3, GNA15, PLLP, PIP5K1B, COL15A1, SRGAP3, ROBO3, PRXL2B, TNFSF15, SLC38A1, NATD1, C21orf91, PSAT1, GLIS3, SOCS2, HBEGF, MAP2K6, SLCO4C1, ADGRB2, BRSK2, SLCO2B1, ERN1, C2CD4C

Column: mmc3.xlsx-M1a-M2-Unique_NHDP
Genes (166): SECTM1, SIGLEC1, IL10RA, EXTL2, ADGRD1, ETV7, TRIM5, PDCD1LG2, S100P, CNGA1, CARF, DPP4, FAM135B, ANKRD18A, THSD4, DNAH8, CD59, SYNE3, RCBTB2, UST, IL15RA, MAFB, USP9Y, P2RY6, CD274, KIR2DL4, H2BC21, CIMAP1B, TBC1D9, NKX3-1, COL22A1, APOL2, APOL3, ITSN1, COL12A1, SYTL3, ITPR2, RASGRP3, EGF, NLRC5, ARL4C, PTPRU, ISG20, CCL24, ERAP2, SEMA3G, RTN4RL1, LILRB3, GBP2, ARL4A, IL15, SIRPB2, GBP4, GPRC5C, RAB42, PIPOX, IFI44L, GMPR, FXYD6, ZNF439, CLGN, LGALS12, CLDN23, LILRA5, S1PR2, SDS, IL1A, APOL1, KAZALD1, NEDD9, HLA-DQB1, MSX1, IGFBP5, PTPN3, NTN1, CXCL10, PLBD1, BMP6, RIMKLB, TNFSF10, LTBP1, ITPKA, RIN2, SETBP1, GBP3, SMTNL1, CRISPLD2, CEACAM4, IBA57, HIVEP1, PYHIN1, CA11, SAMD4A, IL23A, LILRA6, GALM, USP18, NFAM1, TRIM69, SBF2, SCD5, MMP25, BATF2, PLAAT4, CHST2, IFI27, PDZD4, OBSCN, PPP1R16B, NR4A1, CD83, CFB, TMEM255A, DSC3, TMEM171, AOC1, NCF1, EPSTI1, ACKR2, EPHB2, FYB1, IFITM1, PLEKHA4, TAP1, AIM2, GCH1, GIMAP8, SLC7A2, GRIN3A, AXL, STAT4, NECAB2, FCGR2C, BTN3A1, NKAIN1, RHBDF2, FAS, KIAA1958, NGEF, ADGRE1, GHRL, GLDN, ATP6V0D2, BIRC3, GABRB2, ZMAT1, SLITRK2, IDO1, IFI44, LGALS3BP, PARP9, VSIG10L, OLFML3, TMEM150B, FOSB, KMO, LAMB1, ZSCAN31, MAST4, MGAM2, ORM2, CD7, TMEM263, TRIM22, ITPR3, ZBED3

Column: mmc3.xlsx-M1a-M2-Unique_Thai-53
Genes (561): ABTB2, TREM1, ENAH, NRP2, ARHGAP6, RXFP1, EBF3, TUFT1, PDCD4, ERMN, CCL20, PNKD, ZNF703, ROBO3, SNTB2, GPR68, LTBP2, KALRN, FRMD3, CKAP4, NETO2, MPP7, ADAMTS12, TMEM37, FGFRL1, SELENOM, FAM219A, FGD4, CYP2J2, CACNA2D3, CALHM6, APBB3, MBTD1, HLA-DOA, ANXA3, CAV1, CELA1, TLR7, CLIP4, STON2, ZNF311, EGR3, ARHGAP31, MMP1, MMP9, ESRP1, CXCL3, IGFLR1, CD101, POU4F2, SPIRE1, DISP1, AMOTL2, MRO, SLC16A10, CRTAM, AIFM2, IGFBP3, PIM1, A4GALT, BMERB1, PDE8B, NUMBL, TSPAN5, IL4R, ABCB11, EMP1, MGAM, FGD6, CDR2L, EXPH5, ZC3H12A, CD36, HDGFL3, KCP, ZFP36L1, C5, MAP3K7CL, SSC4D, SLC48A1, TRIM31, MS4A6A, CD226, GNA14, SLCO4A1, ARHGAP23, JUP, HRH1, VILL, KCNQ5, TSGA10IP, NQO2, RAI14, FIGN, GLIS3, LRP4, TLR6, ZNF784, OSM, DNAH17, SPRY4, STARD10, TNFRSF12A, RHOBTB1, PINLYP, RXFP2, A2M, B4GALNT1, TRANK1, CYTIP, GAS2L3, PIGR, MTMR1, IL1B, UNC79, PRKCE, TM4SF19, ABCD2, ANXA8, CNTNAP3, ZNF697, SLC17A7, ANO9, ZNF280A, LDLRAD3, CYP27B1, SLC35E4, FGF2, IL7R, PLAUR, SOCS3, CCR4, MAPK13, GNPTAB, RILPL1, CYSLTR1, PDK4, SMC1B, NEUROG3, PRXL2B, TMEM87B, PHC2, DNAJB5, TBXAS1, ANKRD36B, FAM117B, RNASE6, SLC7A1, MAGEB17, PDE2A, NHSL2, SMIM35, MLNR, PPFIA2, PLEK2, PLXND1, MTSS1, TMEM158, SMPD3, TNXB, TEC, MYZAP, COL1A1, AMN1, FPR1, WDR31, LARGE1, IL18BP, ERN1, GOLGA8N, SYT6, APOC2, NEXN, FLT1, CCL7, ICAM1, MX1, HSH2D, RINL, ATP2B2, AVPI1, CXCL2, SERPINA1, RNF144A, LY96, SNX25, TRIM2, H2AC6, FAM110B, SPOCD1, GRIP2, RHOBTB3, LAX1, C5AR2, SIX2, PTCRA, RHBDF1, ARTN, TEX15, RAD9B, INSM1, COL15A1, SLC38A6, MYO1B, DPYS, IL17RD, RBM38, BCL6, SLC39A13, AJAP1, CNTNAP1, FAM114A1, N4BP3, SLC16A6, TMEM132A, SLC7A5, MITF, C1orf122, APBB1, B3GALNT1, TCHH, PCDHB10, DET1, CHRNB1, OSGIN1, PPM1K, CGNL1, PCDHGA12, CYP1A1, SLC41A2, PLLP, WIPI1, PRSS23, EPHA7, MAFF, MAPT, PHETA1, VASH1, KIAA1671, KIF19, DZANK1, TOM1, FCRL6, TERT, NOTCH3, STAP1, KCNMB1, MMP19, SPTBN1, MXD1, RAB33A, AKT3, HS6ST1, ZNF674, MAMLD1, DUSP5, RIMKLA, SLC9C2, ADAM8, CACNG8, RGS20, COL6A3, ARMCX4, EFCAB11, SSH1, CCR5, STXBP4, ZNF114, TMEM243, ITGA7, ARSK, USP53, STAR, CMKLR1, SCUBE2, TNFSF15, SDK2, GRPEL2, NR2F2, SH3BP5, NAALADL2, ITGB5, TENM3, ALPK2, CATSPERG, TRIM9, RAB40B, ITGA6, MET, SLC43A2, CXCL8, ADGRB2, ZIC5, SEMA3C, MLPH, SIGLEC6, SGK1, ZSWIM4, TSPAN15, ASPH, ABCC3, KIAA2012, STX1A, SLCO4C1, CDCP1, B3GNT7, TRIB1, CCDC71L, HBEGF, ULBP2, ANKRD61, HSD17B14, G0S2, AK1, MFGE8, GALNT13, RAB44, PRELID2, ACSM3, ADGRE2, ARRDC3, LHFPL2, SLIT1, FGL1, GNA15, GNA12, SMAD3, PTGS2, TRPM8, DYNC2H1, DUSP4, TRIM3, BFSP1, MATK, CRLF2, VSIG4, SKIDA1, NPL, STAG3, MARCKSL1, CD14, DDR1, MAK, INPP4B, NTNG2, ZNF711, LPXN, IRGQ, GCOM1, TBXA2R, DTWD2, CCDC57, CD22, AMPD3, C2CD4C, RCN3, CXCR2, KCNA3, LIPG, ZFP14, VWDE, ADORA2B, FBXO15, ME1, CTNNA2, UNC5B, PGBD5, VCAN, NPC1, SPP1, TPRG1, CD69, IGSF1, BRSK2, GCNT4, ATP1B1, CD163L1, TUBB2A, GPR18, CARD19, TCEAL9, CAMKK1, CNIH3, RSPO3, MCOLN1, SNX21, GPR3, ZDHHC11, TNFRSF1B, ALG14, ABI3, RSPO1, ITGA1, SCN4A, NKX3-2, PLAT, ADM, VEGFD, SH3PXD2A, BCL3, DIRAS1, ZNF589, ATP2B1, TPST1, ATP8B1, TCN1, APOBEC3A, C21orf91, KCNH2, CDH2, CADM4, LANCL3, DDIT4, CTNNA3, SLC16A7, SLC38A7, LPAR1, SUCNR1, HIRIP3, GPR142, ITLN1, GPR84, EFNB2, ABLIM3, AMZ1, JMY, PVALB, C13orf46, SNTB1, MMP17, ZNF821, AANAT, TTBK2, HEPH, TRAF4, SLC45A3, SULF2, NIBAN2, C1S, SIDT1, CALHM2, NECTIN3, CILP2, BCKDHB, ENOX1, SCARF1, RTN4RL2, RAB3IL1, GIMAP5, SLCO2B1, CCRL2, CEMIP2, TFAP2A, PRKCQ, SEMA6A, PDPN, RASSF3, SMOX, PDZD7, KIT, ANO5, SLC11A1, LAMP3, GNA11, TDRD9, RAP2B, ST6GALNAC4, TCF23, MAP2K6, FCAR, IL21R, MEI1, FCRLB, FTCDNL1, C1R, L3MBTL1, DUSP8, FABP4, SLC4A7, MMP8, FHDC1, SDF2L1, GAS2L1, IRS1, ELL2, FADS3, DMPK, SRGAP3, PRR16, IL31RA, KLLN, EFCAB12, DEPTOR, CDYL2, DUSP1, VLDLR, NREP, CHST7, PTX3, ADGRE3, KLHL13, SIAH2, HNF4G, MYO7B, DAB2, MMP2, IL20RB, IER5L, SLC40A1, SPIN4, TXLNB, TBX2, IER3, TREML1, HSD3B7, UPP1, SH3TC1, PLD4, PLPPR4, LAMP5, SLC4A8, MSRB3, SIGLEC12, TMEM151B, PAQR5, LPAR5, IL2RB, PRX, GPR183, SELL, DISP2, EIF4E3, CCL13, BRICD5, MAP1LC3C, CTTN, CLEC5A, DLL1, CXCL1, MS4A4E, GRIP1, GPCPD1, OSBPL11, FAM124A, NATD1, TLR1, ENPP3, CACNA1H, MLST8, ARHGAP22, CHRNA6, ROR2, SDC3, REXO5, GFAP, ATG16L2, NELL2, SYCP2L, SRCIN1, SPRED1, ACVR1C
